Paper: PMC4576730
Gene lists read by software from the paper's tables and supplementary files (Rummagene). Names were converted to human gene symbols, whatever the organism studied; row order is not kept.

Column: supp_ddu516_ddu516supp.docx-0-Nearest_Gene
Caption: Supplementary Data
Genes (32): BDNF, CADM2, DNAJC27, ETV5, FAIM2, FANCL, FTO, GNPDA2, GPRC5B, HMGA1, KCTD15, LINGO2, LRP1B, MAP2K5, MC4R, MTCH2, MTIF3, NEGR1, NRXN3, PRKD1, PTBP2, QPCTL, RPL27A, SEC16B, SH2B1, SLC39A8, TFAP2B, TMEM160, TMEM18, TNNI3K, WNT4, ZNF608

Column: supp_ddu516_ddu516supp.docx-11-Nearest
Caption: Supplementary Data
Genes (43): ASAP1, AZGP1, BARHL2, CCDC110, CDH9, CDV3, CEP112, CRBN, CTLA4, CUX1, DISC1, EDEM1, ETAA1, FLRT2, FN1, FRMD4B, GALNT13, GATA4, GRIK4, GSTA4, INSR, KCTD8, KIFAP3, KLHL6, KNDC1, LAMA3, LSAMP, MAPK4, MRAP2, MTMR3, MTNR1A, MYH6, NFE2L3, PITPNM2, PLCB1, PPARG, SPTBN5, TCF7L2, TRIAP1, TRIB2, UBE2G1, WNT4, ZNF385D

Column: supp_ddu516_ddu516supp.docx-12-Nearest
Caption: Supplementary Data
Genes (46): ACTG2, ACTR3, AMPD3, ASPSCR1, AZGP1, CAB39L, CCDC110, CDH8, CELA3A, CEP112, CETN1, COPRS, CRBN, CSRNP3, CUX1, ETAA1, EZH2, FARS2, FGFR4, FN1, HMGA2, IL16, KCNJ6, KLHL6, LSAMP, MAPK4, MNS1, NFE2L3, NGF, NLRP1, NSUN2, NUF2, OLFM4, PEX14, PGM2, PIP5K1B, RPS23, RUNX2, SCGB1A1, SLC24A3, SLC35D1, SYT6, TCF7L2, TMEM132D, UTS2B, WNT4

Column: supp_ddu516_ddu516supp.docx-13-Closest_gene
Caption: Supplementary Data
Genes (15): ASPSCR1, CAB39L, CDADC1, ETAA1, FN1, HMGA2, KIFAP3, KLHL6, MTNR1A, NFE2L3, NUF2, PPARG, RUNX2, WNT4, ZNF385D

Column: supp_ddu516_ddu516supp.docx-14-Closest_Gene
Caption: Supplementary Data
Genes (12): ASPSCR1, CAB39L, CDADC1, ETAA1, FGFR4, FN1, HMGA2, KIFAP3, MTNR1A, NUF2, PPARG, WNT4

Column: supp_ddu516_ddu516supp.docx-19-Candidate_Genes
Caption: Supplementary Data
Genes (49): ALK, ANXA5, ARL15, BARHL2, CDH4, CDH9, CDV3, CEBPA, CEMIP2, COBLL1, CUX1, CYB5R4, DISC1, ETAA1, EVX1, EYA2, F11, F12, FN1, FOXP4, FRMD4B, GATA4, GCM1, GRIK4, HEY2, IGFBP1, INSR, ISL1, KCTD8, LAMA3, LEKR1, LRRC7, LSAMP, MAP3K1, MYC, MYH6, NTF3, PLCB1, PPARG, RIPOR2, RUNX2, SCIN, SMIM29, SPON1, TCF7L2, TRIB2, VENTX, WNT4, ZNF385D

Column: supp_ddu516_ddu516supp.docx-20-Candidate_Genes
Caption: Supplementary Data
Genes (39): ABR, ACTR3, ANXA5, ARL15, BLID, BNC2, C1orf141, CEP112, CITED2, COBLL1, CUX1, DBX2, DSP, EVX1, FAM13A, FN1, FOXP4, GAS7, GRIK4, HEY2, HMGA2, ITPR2, KCNJ6, MLNR, NLRP1, OSTN, PDLIM3, RGS5, RSPO3, RUNX2, SH3PXD2B, SHROOM3, SLC24A3, SMIM29, TBX20, TCF7L2, TMEM132D, WNT4, ZNF385D

Column: ddu516.nxml--Unnamed_14
Caption: Using independent, imputed (**1**)  Association results of published IEC genome-wide significant endometriosis loci (3) in the GIANT WHRadjBMI GWAS, and of WHRadjBMI loci (6,7) in endometriosis GWAS (lookup results are shown in bold)IntergenicWNT4GRB14PPARGITPR2-SSPNCPEB4ADAMTS9LYPLAL1NISCH-STAB1LY86RSPO3HOXC13TBX15-WARS2ZNRF3HSD17B4DNM3-PIGCVEGFA
Genes (12): ADAMTS9, CPEB4, GRB14, HOXC13, HSD17B4, LY86, LYPLAL1, PPARG, RSPO3, VEGFA, WNT4, ZNRF3

Column: ddu516.nxml--Unnamed_12
Genes (15): ASPSCR1, CAB39L, ETAA1, FGFR4, FN1, HMGA2, KIFAP3, KLHL6, MTNR1A, NFE2L3, NUF2, PPARG, RUNX2, WNT4, ZNF385D
